Paper: PMC2848919
Gene lists read by software from the paper's tables and supplementary files (Rummagene). Names were converted to human gene symbols, whatever the organism studied; row order is not kept.

Column: mv-v16-596.nxml--Unnamed_0
Caption: between the steroid-responders and control subjects and also between POAG patients and normal subjects (**Table 1**)  SNP genotyping resultsGeneSFRS3SFRS5SFRS9FKBP4FKBP5NR3C1
Genes (6): FKBP4 FKBP5 NR3C1 SRSF3 SRSF5 SRSF9
